Paper: PMC9288051 (part 6 of 6)
Source: Rummagene, which extracts columns of genes from supplementary tables. Genes are given as human symbols even where the study used another organism, and not in the table's order.

Column: 13046_2022_2428_MOESM6_ESM.xlsx-Super_enhancers_in_B-ALL2-CLOSEST_GENE
Caption: 7 T-ALL samples and 8 B-ALL samples are shown in Supplementary Tables 5 and **6**  Additional file 6: Supplementary Table 6. Super-enhancers identified in each of the 8 B-ALL samples
Genes (407): ASAP1 ZFP36L2 GRHPR CXXC5 TAGAP CASTOR1 LRTM2 ABHD17B SPI1 FABP6 CYTH1 TBC1D14 MGAT5 MIDEAS RASSF5 ZHX2 RAD51B CHD9 COMT RIN3 ST3GAL1 RHBDF2 CCDC182 ADORA2A GATAD2A ARID5B ARHGEF2 GALNT17 B3GNT7 ZMYND8 NRXN2 NINJ1 PIK3AP1 ERG LAPTM5 ADGRE5 TCERG1L F2RL3 FADS2 PIK3R1 CPT1A AKNA QPRT HSH2D ARPP21 TNFRSF1A PREX1 ACTN4 PIK3C2B FTH1 PSD3 SH3TC1 NT5C2 FAM78A C10orf105 SMARCA4 MPRIP NLRC5 PLXND1 FCMR PHYHD1 SMAD7 THAP4 WIPF1 FAM163B SH3BP2 PTP4A2 STK39 SPEN LRRC14B TMEM129 ZFP36L1 IRF2BP2 CAPSL SLAMF1 CD74 XBP1 TCL1A FOXO6 LCP2 ELF1 TMED6 CUX1 JARID2 SHISA5 PBXIP1 SERINC5 LAT2 FMNL1 HNRNPF PLS3 QRSL1 PLCG2 ZNF787 TNK2 TGIF1 AP3M2 ADA CMIP KRAS APOBEC3G BACH2 ATP6V0C CERK CD22 KMT2E CARHSP1 FOXP1 LRRFIP1 RHOA E2F2 GPR17 ZNF750 PXDN ST3GAL2 IRF1 ZAP70 SPACA1 MCAT DSTN PRDM2 NR3C1 PPP1R37 UBE2J1 RALGDS ZBTB7B ACSF3 APBB1IP CCDC88C FAM117A GALNT2 STK38 EBF1 UXS1 FCHSD2 GPR3 RCSD1 HIVEP2 MIDN MAP3K1 ZFP36 UBALD2 HS6ST1 DNAJB12 ABCA4 TNFRSF13B AMBP NCK2 LRIG1 CYFIP2 ATG16L2 LPP PTMA NLRP6 VDAC1 STIM2 GRIK4 BMF PPP2R5C TRIM8 LCK LPAR5 FAM53B STK40 LRFN2 PXK INTS1 LFNG TWIST2 HDAC7 LITAF TRAF3IP2 ODAD1 TGFBR2 KLHL33 SDK2 HBS1L DGKD ARID1A DEF6 SOX4 CELF2 CRELD2 MYL4 CFLAR SLC15A4 PRAM1 FBRSL1 GRAMD4 CHST11 ETS1 MSH6 ARAP1 ZC3H4 CRB2 MEF2A SLC25A19 SARAF BTBD19 DAD1 LDLRAD4 TMEM63A SLC45A4 VPS37B TRAPPC3 DUSP22 KLF16 MPP7 RRBP1 JADE2 RXRA CHD1 TNS3 SORL1 MAD1L1 SPTBN1 PLEKHO2 INPP5D MKNK2 PNP PCBP1 HPS4 TEX44 APOL3 PPP3CC KDM4C TOP2B SGSM3 INPP4A CMTM7 DUSP1 SLC35B1 TTYH3 CDK6 ZBTB7A AGO2 RAP1B PKIG CIITA S1PR4 COBL GSE1 SPP2 BCAS4 PDGFRB MND1 ZNF217 RHOH APOLD1 ERGIC1 RELT BAZ2A GNB1 CROCC SASH3 HRK MLXIP TRABD RAI1 BIN1 P2RX1 NCOR2 SYNE3 OFD1 BCL6 TAFA5 EDEM1 TBC1D2B DNTT CHST15 IFITM3 GRK2 INSR ORAI2 PSME3IP1 TMEM187 PSMA6 RARA CIMAP1B IL16 PHF19 RINL MCFD2 MYH9 HSPA8 ITGA5 SLC66A1 SLA BANP UNC13D DOK3 SH3BGRL3 BCL11A MAPKAPK2 BLK PTK2B CLSTN1 BCR RASSF4 ZMIZ1 IQSEC1 PISD ARHGDIB STPG4 ARID5A SH3BP1 QSOX2 RAPGEF1 KDM8 EDN2 TMEM131L SRSF5 MTCL2 PARP1 CBFA2T3 PTPRE ACOX3 SYNPO BCL9L GRID2IP ARHGAP25 CCND3 LDHD MEF2D SORBS3 GNAI2 RIPOR2 DPEP1 VPREB1 ARRDC2 HMHB1 UBASH3B CD82 MZB1 PDCD1 BCOR RASA3 AFF1 CD247 ANP32A PLXNB2 EAPP KCNK9 WNT16 SMAD3 MBP KLHDC4 PHACTR3 HVCN1 GAS7 BCL2 GNG7 BCL7A CXCR4 NADK CCDC12 IER2 MAP2K3 CRAMP1 FBLN7 TCF3 TPM4 VPS18 FOXN3 RASSF2 NR1D1 SEMA4C CCDC69 ITIH3 HTRA4 XYLT1 STK10 BACC1 AEBP1 THEMIS2 MYO9B IKZF1 PRKCE IKZF3 CD9 PALD1 TRANK1 LARP1 PITPNM2 ANTXRL GCSAM SNN BCL3 ZC3HAV1 LOC728743 RAC2 KDM6B MTIF3 TBCC PAX5 GAB2 RNF44 CEP295NL RBM38 MACF1 SPIN1 SRSF3 GPR132 IGLL1 TCL1B BID ISG20

Column: 13046_2022_2428_MOESM6_ESM.xlsx-Super_enhancers_in_B-ALL3-OVERLAP_GENES
Caption: 7 T-ALL samples and 8 B-ALL samples are shown in Supplementary Tables 5 and **6**  Additional file 6: Supplementary Table 6. Super-enhancers identified in each of the 8 B-ALL samples
Genes (116): SCN3A FOXK2 POLE HDAC7 PIK3IP1 CTNNBIP1 FOXO1 RAD51B ABCA4 PRKCH TBC1D10A CALCOCO2 CIAO3 ANP32A ABLIM2 ARHGAP24 SMAP2 FYB1 MAML2 CCNJL SPTBN1 CMTM8 MEF2D CRAMP1 KDM6B LDLRAD4 TPM4 INPP5A ERG IRAG1 ZFP36L2 POLR1A QSOX2 SMARCA4 RNFT2 UBASH3B ZMIZ1 RCSD1 PXDN STAG3 UHRF1 FAM117A FMNL1 TRANK1 MIDEAS FHIT P2RX1 MME INPP5D WIPF1 RAPGEF1 PLXND1 MGMT TNS3 TRABD PRDM2 ERGIC1 ZC3H4 NEURL1B MACROD2 CIB4 NUMA1 TERF2 SORL1 PPP2R5C PHB1 PSMA6 SEMA6A CPNE2 TCL1A ACKR2 MTIF3 SFMBT2 GRK2 WBP1L GNG7 TSPAN14 BANP PCLO GAB1 CLCN7 CD74 ANKRD44 GNA12 SSH2 CEP295 GPR132 INO80 ARID5B ZNF107 ZHX2 ZCCHC7 CDK6 SNX29 CELF2 CMTM7 LRRC8C DNTT RPS6KA2 SLC37A1 MSI2 PDE4B MEF2C NT5C2 TTC7A IQSEC1 UBXN11 ANKRD11 WASF2 PLA2G15 SERINC5 TNFRSF21 PDE9A THSD7A NR1D1 HNRNPUL1

Column: 13046_2022_2428_MOESM6_ESM.xlsx-Super_enhancers_in_B-ALL3-CLOSEST_GENE
Caption: 7 T-ALL samples and 8 B-ALL samples are shown in Supplementary Tables 5 and **6**  Additional file 6: Supplementary Table 6. Super-enhancers identified in each of the 8 B-ALL samples
Genes (149): UHRF1 SPTBN1 RXRA CALCOCO2 PITPNM2 MCFD2 FCHSD2 ARRDC2 SLC37A1 SOCS2 ANKRD13D ZC3H4 SCN3A ARID5B ACTG1 CASTOR1 C10orf105 FAM117A TNS3 GNA12 NR1D1 TEX35 CIB4 ORAI2 GCFC2 PXDN CROCC THSD7A SH3BGRL3 LRRC8C STAG3 CYP8B1 RAD51B VPREB1 SORL1 PSME3IP1 CFAP126 IQSEC1 HDAC7 INPP5D KDM6B WIPF1 NLRP6 MEF2D CCDC97 CXCR4 TEX44 TWIST2 BTG2 QSOX2 MRPL46 NT5C2 PDE4A FABP6 PIK3IP1 FYB1 ANP32A UBASH3B INPP5A PTPN18 PDE4B FAM133B TBCC LYVE1 TRANK1 POLE ZNF831 RNFT2 ABCA4 TNFRSF21 PSMA6 ZHX2 CMTM7 CYP17A1 ERG TMED6 MTFP1 SSH2 PRDM2 ARHGAP24 RCSD1 USP25 PDE9A CLSTN1 MGMT CELF2 CD74 PCLO ZFP36L2 GPR3 ITGA5 PPP2R5C ZMIZ1 CALM1 TPM4 ABLIM2 LRRFIP1 ALG1L2 CLCN7 EGFL7 GPR26 SNX29 P2RX1 MEF2C MSH6 CRAMP1 SERINC5 AP3M2 ERGIC1 FOXO1 GNG7 CD200 MRPS5 TCL1A BANP SMARCA4 SFMBT2 FMNL1 COL11A1 GRHPR DUSP1 EAPP INO80 IL2RA GPR132 TSPAN14 RNASEH2B SEC14L1 SLC7A6 TRABD SEMA6A ZNF217 RAPGEF1 PHB1 WDR45B MME SMAP2 PTMA ADGRE5 TMEM236 FAM187B MTIF3 UPK3BL1 DNTT PLXND1 POU4F1 CRELD2 PAX5 CIAO3

Column: 13046_2022_2428_MOESM6_ESM.xlsx-Super_enhancers_in_B-ALL4-OVERLAP_GENES
Caption: 7 T-ALL samples and 8 B-ALL samples are shown in Supplementary Tables 5 and **6**  Additional file 6: Supplementary Table 6. Super-enhancers identified in each of the 8 B-ALL samples
Genes (185): LPCAT1 CDK6 MAD1L1 HIVEP2 UBXN11 EPS15L1 HIVEP3 QSOX2 UBAC2 B4GALT1 TK2 MPEG1 ZHX2 BCL2L1 RAB11FIP1 NCK2 MGAT5 RAPGEF1 TNS3 TPM4 GATD3 ZNF608 ARHGEF2 NRIP1 RAD51B WIPF1 PAG1 XYLT1 HECW2 IQGAP3 INTS10 TNFRSF13B CCND3 BLK PCDH9 MAP3K20 ADGRE5 CMIP CYFIP2 ST3GAL1 MGLL ZMYND8 GAS7 IRF2BP2 MPZL1 LDLRAD4 FLI1 CYTIP IL16 LCP1 NAGK SAG DGKD DUSP22 ARHGEF7 PUDP CD69 PRKCZ FMNL1 ERGIC1 WBP1L PIGR SELL DYM GRK2 RUNX2 BCL3 PIK3R1 PLEKHA2 SLC37A1 DAD1 MYO9B INPP5D GUCY1A1 MACROH2A1 LOC728743 CCDC69 LPP BAZ2B CPQ LY9 FOXP1 SLAMF6 IRF2 POLR1A BAHCC1 RASSF5 ACOX3 RHBDF2 PGBD2 MDM4 APBB1IP CRACR2A PWWP2B PREX1 BCL11A NOS1AP ZC3H4 ARID5A ERG ARHGAP25 SORCS2 TOX2 MSI2 CCN2 UXS1 RCSD1 PRDM2 ANKS1A SSH2 LIPC UBASH3B TBC1D2B ZNF521 KCNA6 CELF2 EBF1 MEF2D LRRFIP1 CEMIP RNF220 MICAL3 UBALD2 SLC16A9 ST6GAL1 PPP2R5C CD180 EIPR1 KDM6B FAM107B SPTBN1 RBM38 DNAJB12 DNMT3L ZCCHC7 TCL1A GPR132 RHOH REEP3 SLAMF1 CXCR4 CACNA1S SYTL3 RAC2 PPP3R1 GALNT2 SMAP2 AKNA SHANK2 SMAD3 MBP PRKCE SOX4 IGLL5 BCR RUNX1 SLC2A1 PDE4B LIMK2 TBC1D14 PRKCH MRPS27 DIP2C IQSEC1 SENP6 CARD19 PHACTR1 CHST11 MAPKBP1 ARPP21 PTPRE ZDHHC14 TRANK1 TMEM9 ELF1 PAX5 P2RX1 CYTH1 TTC7A FAM117A IL10RB DUSP10 LAPTM5 IER2 TRABD

Column: 13046_2022_2428_MOESM6_ESM.xlsx-Super_enhancers_in_B-ALL4-CLOSEST_GENE
Caption: 7 T-ALL samples and 8 B-ALL samples are shown in Supplementary Tables 5 and **6**  Additional file 6: Supplementary Table 6. Super-enhancers identified in each of the 8 B-ALL samples
Genes (252): SLAMF6 ZMYND8 LPAR5 MACROH2A1 RXRA CFAP126 MPZL1 ICOSLG RAD51B DGKD BACH2 CNR2 E2F2 XYLT1 HVCN1 PRKCZ LRFN2 KIF21B ZNF217 TLE3 B3GNT7 APBB1IP PAX5 TAGAP PREX1 PPP2R5C ZCCHC7 PRDM2 MDM4 IQSEC1 ZMYND11 PIK3R1 APOLD1 CMIP FAM9C ERGIC1 TBC1D2B SLC22A11 SPRY2 LIMK2 SEC14L1 GALNT2 BTG2 ZFP36L1 SPEN FAM107B LPP IL16 ARHGEF7 DYNLT5 MSH6 PGBD2 GAS7 FCMR CD200 NLRP6 PWWP2B RAC2 TCP11 TPM4 CCN4 LOC728743 TRABD ZFP36L2 CEP295NL CPQ DNAJB12 ELF1 TEX44 TBC1D14 ACOX3 GPR132 CCN2 PPP3R1 ST3GAL1 NRIP1 RUNX1 CD180 HIVEP2 PAG1 ZC3H4 ARHGEF2 SPPL2B TCL1A P2RX1 BCL11A CCDC69 TNS3 PTPRE PTGER4 CROCC CTTN PRKCE MPEG1 GRAMD4 CRACR2A ACTG1 ERG SSH2 KLRK1 ORAI2 TXN2 ARPP21 TK2 MED30 KLF2 MZB1 ASCL5 ARID5A EMP3 JPH2 ZNF521 ST6GAL1 ASPRV1 RGS1 LAMP5 ALKAL2 EBF1 CCND3 LAPTM5 AKNA PTMA CARD11 THEMIS2 KCNJ12 ETS1 LDLRAD4 CD72 FOXP1 ARHGAP25 CYFIP2 ZNF608 TNFRSF13B UBASH3B MAD1L1 SH3BGRL3 MEF2A SPAG6 MBP ARRDC2 MAPKBP1 BID UBAC2 SOX4 KCNJ18 RAPGEF1 CELF2 LY9 TBCC DAD1 SAG MBNL1 DARS1 LITAF HTRA4 BMP10 UBALD2 MEF2D HMHB1 INTS10 SPACA1 RHOH RCSD1 HSD17B3 USP3 CYP17A1 CCDC182 DUSP22 NAGK PDE4B SMU1 CRB2 MGLL SLAMF1 RHOF CXCR4 UXS1 PKDCC SENP6 XCR1 IGLL5 TMCC2 RIC1 RNF220 GRHPR CYTIP IER2 GRK2 SELL LCP1 MAP3K20 ZHX2 RBM38 ZFP36 IFNAR1 MYO9B IFITM3 SMAP2 NEB REEP3 CYTH1 VANGL2 DUSP1 SMAD3 CD69 QSOX2 KCNA6 GNA15 SASH3 TRANK1 SMARCA2 MGAT5B ADGRE5 RASSF5 JARID2 GUCY1A1 IRF2BP2 IRF1 MAPK13 RAB11FIP1 SLC37A1 LRRFIP1 GTSF1L EVI2B HIVEP3 MGAT5 RUNX2 SLC16A9 OPRK1 MRPS27 MCFD2 DUSP10 NCK2 KRAS BCR INPP5D RHBDF2 NINJ1 PSAPL1 SPTBN1 WIPF1 SYTL3 FMNL1 FAM117A CD7 SRGN KLHDC7B AEBP1 PTEN WASF1 KDM6B IFNGR2

Column: 13046_2022_2428_MOESM6_ESM.xlsx-Super_enhancers_in_B-ALL5-OVERLAP_GENES
Caption: 7 T-ALL samples and 8 B-ALL samples are shown in Supplementary Tables 5 and **6**  Additional file 6: Supplementary Table 6. Super-enhancers identified in each of the 8 B-ALL samples
Genes (416): AHDC1 CCDC88C TBC1D10A ZC3HAV1 TMEM131L RXRA CIITA POU2AF1 CFLAR BCL2L1 SLC38A1 PAX5 RALGDS ICAM2 ST3GAL1 EPS15L1 MME IRF2BP2 ALOX5AP LIMK2 EHMT1 TMEM236 GPR132 UBE2J1 CTSD ZNF423 ZNF787 TPM4 FLI1 CLK1 B4GALT1 ZMYND8 RGL1 TBC1D1 SH2B3 RHOH H2AC6 STK10 ARRB2 NFKBIA SRGN SMIM3 DENND3 IRAG1 KCNN1 ANP32A TRIO MBD6 DUSP1 MTIF3 RFTN1 SLC45A4 RUNX1 GAS7 PLEKHA2 CCNJL GATAD2A QSOX2 TRIB1 PGAM1 CCND3 COMMD1 JMJD1C BANP LBH DNMT3A SARAF FOXK2 RNASET2 TERF2 PPP2R5C LPIN2 RRP12 BCL2 TMSB4X BCL11A INPP5A VAC14 CHST15 ELL RASSF5 SPATA13 JADE2 KIF21B LSP1 SLC7A5 GATD3 SLC37A1 UBASH3B ETS1 EVL ACBD5 ARHGAP26 GRK5 PIEZO1 ZC3H4 MIDN PDE4B CDC123 PLAUR FOXO1 RUBCNL ZEB2 RAD51B SORL1 CPT1A TRABD SMAP2 SRSF3 RAPGEF1 IKZF1 KLF2 MACROH2A1 PIK3R5 PXDN PBXIP1 PPP1R37 N4BP1 FBXL5 ABCA4 FOXP1 PARD3 MEF2C SEMA6A CDK6 PEBP4 DNM2 VASP VPS37B CRELD2 MNT RASSF2 SKI ZDHHC3 ASB13 CDKN1B CLK3 CAP1 SH3BP2 KLF6 DHX34 FAM117A EEF1A1 WFS1 CLCN7 ADGRG3 MAP4K4 FFAR2 COTL1 FOXO3 CXCR4 MEF2D WASF2 PSD4 RBM38 EFHD2 IL2RA CMIP CEP68 INPP5D WBP1L RNFT2 ATG16L2 PGS1 PDGFRL S100A11 CEACAM3 ZFP36L1 OAZ1 KLHL33 CERK RBM39 GRK2 CPNE2 NT5C2 NTSR1 STK40 PCGF3 TRANK1 ERGIC1 TMEM63A ADD3 XBP1 LAMB3 ERG CYRIB PHB1 MBP SLC2A1 AKAP13 IQSEC1 ITPR3 B4GALT6 NR1D1 ARID5A PLCG2 BCL6 HLA-DRB1 TNS3 MAP3K8 CD53 WIPF1 DNTT SMARCD2 TBCD ANP32B EBF1 SHISA5 LCP1 CCNY RFX1 SLC44A2 KLF9 ZNF710 TTYH3 ARAP1 LRRFIP1 STK17B CD247 VPS13D TBC1D14 SERHL2 GAK PRKCZ STK32C HNRNPUL1 DNAJB12 IRF2 HIVEP1 PTK2B DENND5A CIC ADGRE5 MAP2K3 RCBTB2 POLR1A SLC9A1 CIB4 VAMP2 VPS18 RAC2 RPS6KA1 TCL1A CSNK1G2 TKT PTPRE DPEP1 CAPZB MAML2 MCTP2 RCSD1 IRAK2 LCP2 SDE2 RREB1 RASSF3 KLHDC4 FARS2 P2RX1 FMNL1 NRROS GNA12 CD34 TCFL5 CDC42SE2 PSTPIP1 MAPKAPK2 ZBTB7B HNRNPF ANXA11 CYTIP PSMA6 ZBTB16 ZDHHC18 UBXN11 ZMIZ1 ARID1A RIPOR2 SLC6A6 AKNA CREB1 ARID5B CELF2 ACOX3 RBM47 ACSS1 ST3GAL2 TBC1D2B TNFRSF21 NCK2 XPO6 TOB2 RHBDF2 BCL2A1 DEF6 EHD1 EGFL7 CAMK1D NFKB2 CCDC12 PRDM2 OSM HDAC7 SUSD6 MGMT SCARB1 NAGK ZCCHC7 CRMP1 CD82 MAPK14 PRKCH UTRN LASP1 ACTN1 DIP2C ADARB2 MSI2 ZHX2 CHST11 CCR7 MAPRE2 ARRDC2 SERINC5 CD58 AFF1 RAB11FIP1 UBALD2 PARVG CBFA2T3 BCR PREX1 TGFBR2 FAM107B PLXND1 RIN3 HIVEP3 EIF1 HK1 NR3C1 KASH5 TK2 RASA3 RAI1 ECE1 GLIPR2 PLAC8 MYO9B LDLRAD4 PIK3R1 IGF2BP1 TGIF1 GMFG ZNF217 SPI1 TRIM14 GMEB2 MYH9 ARHGAP25 RANBP3 TRA2B PRKCB HDAC4 UXS1 SSH2 HIVEP2 MACF1 TMEM272 NCOR2 CHD9 MYO18A DYRK1A ELF1 SH3PXD2A FYB1 ATXN7L3 ACKR2 TLE4 SPTBN1 INPP4A ADCY7 FAAP20 STK32B PGF CST7 BCL11B S100A8 NOL4L FOS ALPL TTC7A GNG7 BAZ1A CYTH1 SEMA4D BIN1 CMTM7 SMAD3 DOCK8 KDM6B HK2 GNAI2 NEURL1B LMTK1 RAB27A S100P KDM4B HSH2D SMARCA4 ELK3 APBB1IP MACROD2 ACSL1 ARHGEF2 CCDC69 PXN

Column: 13046_2022_2428_MOESM6_ESM.xlsx-Super_enhancers_in_B-ALL5-CLOSEST_GENE
Caption: 7 T-ALL samples and 8 B-ALL samples are shown in Supplementary Tables 5 and **6**  Additional file 6: Supplementary Table 6. Super-enhancers identified in each of the 8 B-ALL samples
Genes (577): TOB2 EIF1 ARRB2 KLF6 PTPRE TRABD TRIM8 RNASET2 HIVEP1 ELL TRA2B HSH2D MYO18A TRIB1 CHST11 PTK2B HPS4 DHX34 NEU4 PSMA6 IER2 TEX44 GATAD2A LITAF RHOA SRSF5 VPS37B GPR132 CROCC KDM6B ZMYND11 NRROS HCST RASSF5 AGTRAP ARHGEF2 ARHGAP25 UXS1 SMIM29 IL2RA IL32 MNT CEMIP2 ADGRG3 VPS18 BTG2 BIN1 RAPGEF1 LASP1 BCL9L SLC6A6 CXCR4 CSNK1G2 CYP8B1 GIGYF1 FGD2 TBC1D14 ARRDC2 ZDHHC18 GPR3 FAAP20 ITGB2 CRMP1 NADK CYBA CPEB2 CPT1A WDR45B FKBP5 PER1 EGFL7 OAZ1 HLA-DRB1 BCR ZNF687 ZNF750 SLCO4A1 SLC27A3 KLHL33 TMEM63A CD74 TRIO ERGIC1 KDM4B INPP4A TAPT1 IRF9 RBM38 MSH6 ASB13 TMSB4X TPM4 NFKB2 RAB11FIP1 HIVEP2 IRF2 DYRK1A C10orf105 PIEZO1 NCOR2 LRRC41 IL12RB1 RPS6KA1 ELF1 PSTPIP1 ERG RAD51B PTH2 ITPRIP DNTT INHBC NFKBIA BID CD79A CORO1A PIK3R1 ZBTB16 ARID5A MYH9 ALPL ZBTB7B TWIST2 NUDT5 TMEM131L PXN ACOX3 COTL1 KLF2 FSCN1 D2HGDH RASA3 LBH MKNK2 CLCN7 COX4I2 APBB1IP ZC3HAV1 ATP6V0C CCND3 IDH2 ACTN1 RASA4 RHOG FOXO1 WASF2 EBF1 RAB17 CDC42BPG SLC37A1 UNK TCIRG1 XPO6 LIMD2 MEF2D CHST15 N4BP1 JADE2 SFMBT2 ICOSLG AHDC1 SLC7A5 SEMA4D MCTP2 ARHGEF18 BANP ZDHHC3 PTTG2 ACSL1 CLK3 HIVEP3 HDAC7 SCARB1 FTL FYB1 IRAG1 CHD9 ARHGAP26 ARAP1 CPNE2 METTL2B GNAI2 LYL1 LIMK2 UBALD2 CIC TLE4 GRAMD4 RCSD1 TXN2 PROC SH2B3 KIF21B ECE1 LYST DARS1 BCL11B CYP17A1 ZC3H4 IL16 ZYX AKNA ZFP36 PRCD PAG1 USP3 SPTBN1 DPEP1 UBE2J1 RASSF4 ST3GAL1 IRAK2 PSD4 NAMPT CD7 ACSS1 BRD4 FAM107B PGAM1 PRSS8 NR3C1 RAB27A LCP1 HK2 H1-8 RANBP3 TNS3 ADCY7 ACBD5 PRELID1 EAPP ELF2 TRANK1 CIITA SORBS3 STK17B ATG16L2 LAT2 TRAPPC3 RASA4B LTA4H NCK2 ZFP36L1 CCNL1 FAM117A CMTM7 PBXIP1 EFHD2 EEF1A1 IFI6 LFNG RARA CTCFL SMIM3 RGL4 DAD1 OXNAD1 QSOX2 TKT IRF2BP2 CCDC12 RCBTB2 ZHX2 UBE2D3 FMNL1 BACC1 TMEM230 KLHDC4 HLA-DQB1 PDE4B STPG4 IQSEC1 HNRNPF RUFY4 AFF1 MBP NOL4L DDIT4 PRDM2 PVRIG CYTIP BCL6 SIPA1L2 RALGDS STK32C GNA12 KDM4C TMEM236 TMEM272 HEXIM1 LRRFIP1 E2F2 GRK5 ICAM2 CD82 SPIB GDI2 B3GNT2 ISG20 ACKR3 JMJD1C MACF1 FOXO3 NTSR1 TAGAP STK32B DENND5A MZB1 SRGN CLK1 S100P IKZF1 TNFRSF1A FABP6 SH3BP2 TNFRSF21 DNMT3A RASSF2 SEMA6A HRK PISD ZNF787 ATXN7L3 PPP2R5C TXNIP CIB4 CD53 RUBCNL EVL FTH1 FBXL5 B4GALT6 XBP1 FOSB TCFL5 CST7 ANP32B FAM9C UBASH3B RBM47 IRF1 UTRN STK40 ARID1A ULK4 BCL2 NR4A3 PREX1 PLAC8 SARAF TMEM127 PHB1 ADAM8 PIM3 SDE2 RGS12 SUSD6 ANKDD1A BAZ1A RESF1 LSP1 GAS7 NDUFB7 PGF TTYH3 B2M MCFD2 S1PR4 FCHSD2 S100A11 SUN2 ELK3 RIN3 RHOH PPIF MAP2K3 SORL1 TGFBR2 STK10 RIPOR2 TBC1D10A PPP1R37 ZNF217 FOS HTRA4 ADORA2A EGR3 NOP53 TAF10 DOCK8 TNFRSF13C DNAJB12 HK1 CCDC88C ALOX5AP WIPF1 CCDC97 FURIN SPI1 MYO9B EHMT1 TOR1AIP2 SCHIP1 ARID5B CREB1 CTSD PAX5 POU2AF1 SLC44A2 RELT NR4A2 FOXP1 PARD3 SERHL2 CEP295NL THEMIS2 PTMA MTIF3 CDC42SE2 KCNN1 NEK6 CYTH1 SLC45A4 NINJ1 APOBEC3A TRIM14 SH3BGRL3 CD34 RAC2 HSPA8 INPP5D CEP68 PIK3R5 KLF15 FFAR2 SRSF3 FAM187B RFX1 ASPRV1 PTEN CCDC69 SERINC5 GATD3 BCL2A1 CDKN1B ZNF831 IGF2BP1 SLA HLX PALM2AKAP2 FRAT2 TMEM129 INPP5A FAM133B ITGA5 LAMB3 SMARCA4 TCL1A SOCS2 TBC1D2B SSH2 PARVG ANKRD13D DUSP1 MTFP1 WFS1 MAP4K4 C6orf62 TGIF1 H2AC6 VASP TNFRSF14 TK2 DENND3 RREB1 MME MAP3K8 OSM CAPZB LGMN NT5C2 ORAI2 TP53INP1 PCGF3 PDLIM7 SMARCD2 TERF2 PIK3IP1 MEF2C BAK1 ZDHHC19 PLAUR ABCA4 TBCC RINL CFLAR MAPK13 DEF6 AP3M2 GMFG PGS1 CRB2 KLF9 SMAP2 CMTM6 RBM39 SNAI3 ETS1 CCR7 SMAD3 RGL1 CCDC57 GLIPR2 CEACAM3 ZBTB7A MAPKAPK2 SHISA5 BTBD19 IFITM3 ANXA11 MGMT CERK GAK PKDCC BCL11A SPEN EMP3 EDEM1 ADGRE5 PIK3AP1 CMIP ZMYND8 RHBDF2 PLCG2 PIK3C2B CAP1 SLC38A1 S100A8 SKI CD247 GRHPR P2RX1 NLRC5 GPR68 PRKCB CISH SLC9A1 CCNY LCP2 SERTAD1 PXDN PRKCZ HELZ2 GNG7 ST3GAL2 ZNF423 CELF2 MIDN ZMIZ1 NR1D1 RXRA KANK2 GNA15 MAPRE2 PPP1R35 SPATA13 NAGK XCR1 ANP32A MYL6 CIMAP1B ZFP36L2 TMC8 PDGFRL AZIN1 MACROH2A1 MBD6 GSE1

Column: 13046_2022_2428_MOESM6_ESM.xlsx-Super_enhancers_in_B-ALL6-OVERLAP_GENES
Caption: 7 T-ALL samples and 8 B-ALL samples are shown in Supplementary Tables 5 and **6**  Additional file 6: Supplementary Table 6. Super-enhancers identified in each of the 8 B-ALL samples
Genes (87): SH3BP2 SMAP2 MEF2D NT5C2 USP36 CHST15 PTMA INPP5D ZMYND8 MME MBP ZNF217 IQSEC1 PDE4B UHRF1 MDM4 LAT2 PDE9A MSI2 PXDN SH3BP5 PPP2R5C MPRIP RHOH ZFP36L1 GRK2 SOX4 ZFP36L2 TERF2 DIPK1C IRF2BP2 FOXK2 CYTH1 TGIF1 AKNA SSH2 UBASH3B ZCCHC7 TSPAN14 MGMT FAM117A TCL1A P2RY8 ZMIZ1 ANP32A PAN3 GAS7 TCF4 DNTT ABHD17B MACROD2 ZC3H4 SH2B3 RCBTB2 TTC7A APOLD1 TK2 ADGRE5 CCR7 CYTIP DYM ERG CELF2 PSMA6 CDK6 MEF2C S100A16 UTRN CCND3 GATD3 RCSD1 RPTOR DNAJB12 RAD51B P2RX1 XBP1 INPP5A GAB1 GNG7 ST3GAL1 PUDP PRKCH BCL11A FMNL1 TRABD H2AC6 WIPF1

Column: 13046_2022_2428_MOESM6_ESM.xlsx-Super_enhancers_in_B-ALL6-CLOSEST_GENE
Caption: 7 T-ALL samples and 8 B-ALL samples are shown in Supplementary Tables 5 and **6**  Additional file 6: Supplementary Table 6. Super-enhancers identified in each of the 8 B-ALL samples
Genes (109): NT5C2 TMEM129 UTRN ASMTL SH3BP2 TCF4 DAD1 ST3GAL1 MSH6 ANKRD13D CHST15 TMSB4X SMAP2 XBP1 CYTIP MEF2C SOX4 APOLD1 DNAJB12 WDR45B GRAMD4 TBCC ERG GNG7 ARRDC2 PLD6 MDM4 AKNA TCL1A PDE9A USP36 DNTT MGMT TSPAN14 GRHPR WIPF1 IRF2BP2 GAS7 DIPK1C FAM9C CHMP6 ZC3H4 SH2B3 MED9 INPP5A CELF2 IQSEC1 ZFP36L2 SIPA1L2 PDE4B CORO6 CCN2 INPP5D P2RX1 MBP ICOSLG TMED6 TGIF1 CCR7 SASH3 RHOF ABHD17B CCND3 CROCC FAM133B GNA15 SSH2 RCSD1 FBXO15 BCL11A CYTH1 C10orf105 SFMBT2 EPHA7 LAT2 RCBTB2 RESF1 GATD3 FMNL1 ADGRE5 PTMA PXDN FAM117A CCR6 H2AC6 CXCR4 MEF2D S100A16 MME PPP2R5C P2RY8 RGS12 TK2 RXRA ZMIZ1 ZFP36L1 RFLNB TRABD EVI2B UBASH3B RAD51B SATB1 RHOH ANP32A ZMYND8 IRF1 ZNF217 MCFD2 PSMA6

Column: 13046_2022_2428_MOESM6_ESM.xlsx-Super_enhancers_in_B-ALL7-OVERLAP_GENES
Caption: 7 T-ALL samples and 8 B-ALL samples are shown in Supplementary Tables 5 and **6**  Additional file 6: Supplementary Table 6. Super-enhancers identified in each of the 8 B-ALL samples
Genes (97): CCND3 TTC7A QSOX2 CD247 ABHD15 UBXN11 GRK7 ADGRD1 BLK CFAP251 MSI2 MAD1L1 PTPRE GNA12 NLRC5 ZMIZ1 ACOX3 POLR1A BIN1 CD74 ST3GAL1 PLEKHG1 EIPR1 IQSEC1 MND1 P2RX1 TSPAN9 MBP ANKRD11 ARHGEF7 CEMIP RAPGEF1 RASAL2 GAS7 BCL2L1 XYLT1 CRAMP1 BCR PUDP RAI1 AKNA CCNJL CAPSL NSMCE1 CAPZB SORL1 RAD51B VPS26B MACROD2 LDLRAD4 LAT2 FAM107B NXN SNX29 GRK2 PPP1R37 MEF2D CMTM8 PIK3R1 ITPR3 MTCL2 FAM117A TRABD RCSD1 PRKCE KLF16 DYM UBASH3B PPP2R5C SYNE3 RTN4R EXOC4 TNFRSF13B PRDM2 SOX4 RGMA PHACTR3 DDX54 TCL1A ZC3H4 DENND3 ZAP70 ZMYND8 CRELD2 ERG ERGIC1 PRKCZ TCF4 INPP5D MYT1L RNFT2 UXS1 DNTT ZHX2 TNS3 FBLN7 B4GALT1

Column: 13046_2022_2428_MOESM6_ESM.xlsx-Super_enhancers_in_B-ALL7-CLOSEST_GENE
Caption: 7 T-ALL samples and 8 B-ALL samples are shown in Supplementary Tables 5 and **6**  Additional file 6: Supplementary Table 6. Super-enhancers identified in each of the 8 B-ALL samples
Genes (113): FBLN7 GNA12 BCL7A AMBP AEBP1 PXDN PRKCE PDCD1 IRF1 BIN1 URB2 ZC3H4 AKNA ERG PTMA MAD1L1 RAD51B KDM8 SLC66A1 BCR ACOX3 DDX54 PTPRE PRKCZ TCL1A HRK LDLRAD4 MEF2D MND1 TNFRSF13B SEC14L1 TRABD PPP1R37 QSOX2 TCF4 RGMA ZHX2 ERGIC1 RCSD1 IQSEC1 RAPGEF1 ARRDC2 MZB1 FAM117A UXS1 TNS3 CD74 CTCF CCDC182 KLF16 E2F2 SYNE3 GRAMD4 ARHGEF7 UBASH3B ZMIZ1 LAT2 GRK7 BTG2 SLC45A4 NXN TEX44 CAPSL NLRP6 CXCR4 MTCL2 CMTM7 AP3M2 PIK3R1 SPACA1 INTS1 CROCC GAS7 DAD1 ACTG1 RXRA TSPAN9 ZFP36L2 ABHD15 SASH3 CCND3 ZAP70 NLRC5 CENPM XYLT1 COX4I2 SOX4 PPP2R5C CD247 FAM107B CRELD2 MCFD2 PLEKHG1 RAB17 FABP6 ANKRD13D LRTM2 ETS1 SH3BGRL3 RASAL2 MBP VPS26B P2RX1 DNTT PHACTR3 MSH6 TBCC DUSP1 PRDM2 INPP5D ST3GAL1 SORL1 PITPNM2

Column: 13046_2022_2428_MOESM6_ESM.xlsx-Super_enhancers_in_B-ALL8-OVERLAP_GENES
Caption: 7 T-ALL samples and 8 B-ALL samples are shown in Supplementary Tables 5 and **6**  Additional file 6: Supplementary Table 6. Super-enhancers identified in each of the 8 B-ALL samples
Genes (144): LCP2 GNAI2 TTC7A ELF4 CCR7 ICAM2 SH3BP2 FAM117A IRF2BP2 ANP32A RASSF2 PXDN MEF2C SASH3 CD69 ADGRE5 STMN3 ARHGEF2 ZNF217 CSK CCNJL ARHGAP25 ZMYND8 RIN3 AHI1 PDE4B DNAJB12 MED29 TMSB4X CYTIP CELF2 UBXN11 CD74 CCDC12 TKT TRABD CD53 ZBTB7A PRPF6 RBM38 ST3GAL1 S100A16 FKBP5 RELT INPP5D FLI1 ZC3H4 SMIM3 CCDC69 ERGIC1 WIPF1 AKAP13 GATD3 XYLT1 CD180 GAS7 TCL1A ETV6 PRR5L RHBDF2 ZFP36L1 ERG NSMCE1 PIK3R1 GPR132 ARID5A FOXP1 TSPAN14 POLR1A CFAP251 PRKCH PPP2R5C FMNL1 CD58 CD34 PPP3CC EPS15L1 SSH2 GAB1 BCL11A ARHGAP4 SPTBN1 DNTT RNF44 NLRC5 GRK2 IER2 PRDM2 RPS6KA1 P2RX1 ARAP1 EGFL7 SH2B3 ARHGDIB MBP STK40 QSOX2 UTRN HSH2D ARID5B RCSD1 SDE2 PSMA6 ANKS1A CXXC5 RUNX1 DAD1 MACF1 SMAP2 ZCCHC7 PTMA PLEKHA2 OGDH KDM6B ZFP36L2 RASSF5 IQSEC1 UBASH3B SKI ZMIZ1 BCOR MEF2D MIDEAS LSM4 MOB3A AGAP1 RNASET2 TPM4 PTK2B TSC22D3 AKNA SOX4 DUSP1 PTPRE CLCN7 OTUD5 CIITA TRANK1 IFNGR2 RAD51B RAI1 B4GALT1 CEACAM3 TK2

Column: 13046_2022_2428_MOESM6_ESM.xlsx-Super_enhancers_in_B-ALL8-CLOSEST_GENE
Caption: 7 T-ALL samples and 8 B-ALL samples are shown in Supplementary Tables 5 and **6**  Additional file 6: Supplementary Table 6. Super-enhancers identified in each of the 8 B-ALL samples
Genes (199): HABP2 MEF2D FAM117A AKNA PSMA6 ARHGAP4 BCL7A SIPA1L2 NLRP6 CSK ARHGAP25 LYST ST3GAL1 SRGN TRANK1 ZMYND8 GATD3 SPTBN1 SOX4 HTRA4 OGDH CD180 VSIR SASH3 DUSP1 RCSD1 LFNG ADGRE5 CRTAM ZBTB7A GPR174 GNA15 PIK3C2B FAM9C RBM38 MZB1 XYLT1 TK2 IFNGR2 APOLD1 QSOX2 PBDC1 DNTT CYBB GPR132 UTRN RASSF2 TPM4 CYTIP RHBDF2 IRF1 IL16 BTG2 AP3M2 RNASET2 FAM187B MOB3A LCP2 SMIM29 SH3BP2 ZC3H4 MEF2C ZFP36L1 SLA TCL1A AZIN1 DAD1 HLX MACF1 WDFY4 LSM4 ZFP36 TRIM8 SCHIP1 RASSF5 LGMN PIK3R1 ZDHHC19 THEMIS2 CLCN7 ZMIZ1 SSH2 PTMA STK40 FAM53B CCR7 CEACAM3 TEX44 USP3 LIMD2 CD74 ELF4 ETV6 MBP PDE4B ARHGEF2 PAM ICOSLG CIMAP1B RELT PTPRE CIITA ACTG1 ARHGDIB ZNF217 SORBS3 CROCC CCDC69 CCDC12 CD53 ARRDC2 EMP3 RUNX1 BCOR TKT P2RX1 ERG LPAR5 SH2B3 IER2 KDM8 KDM6B NLRC5 CD34 TRABD HSH2D PRDM2 MAGIX INPP5D ICAM2 TSPAN14 RESF1 TMEM129 ERGIC1 AKAP13 LYZ SMAP2 GFOD1 CXCR4 CD69 ZFP36L2 EDEM1 PPP2R5C TCP11 WIPF1 MSH6 CD7 EGFL7 ARID5A GNAI2 GRHPR XCR1 TEX35 FMNL1 FTH1 PRPF6 SOCS2 DTNBP1 IFITM3 ORAI2 TBCC TMSB4X CRELD2 PXDN DNAJB12 ARID5B PTK2B ITGA6 ANP32A IGLL5 IFNAR1 IRF2BP2 CXXC5 CELF2 IQSEC1 TSC22D3 BCL11A UBASH3B LYL1 SH3BGRL3 SMIM3 S100A16 FABP6 RAD51B RNF44 MIDN PRR5L ANKRD13D KLF2 MCFD2 ARAP1 EVI2B INSR SDE2 PIM2 RPS6KA1 OR4M2 GAS7 STPG4
